Gene lists read by software from the paper's tables and supplementary files (Rummagene). Names were converted to human gene symbols, whatever the organism studied; row order is not kept.

Genes (21): ASXL1, ATM, BCOR, BCORL1, BRCC3, CALR, CBL, CHEK2, CSF1R, DNMT3A, EZH2, FLT3, GNAS, GNB1, IDH1, IDH2, JAK2, KDM6A, KIT, MPL, MYD88
Column: ccr-25-1587_supplementary_table_s1_suppts1.pdf-0-Unnamed_0

Genes (20): NPM1, PHF6, PIGA, PPM1D, PRPF40B, RAD21, RUNX1, SF1, SF3A1, SF3B1, SMC1A, SMC3, SRSF2, STAG2, STAT3, TET2, TP53, U2AF1, U2AF2, ZRSR2
Column: ccr-25-1587_supplementary_table_s1_suppts1.pdf-0-Clonal_Hematopoiesis_gene_list

Paper: PMC12521914
